Paper: PMC10632378
Source: Rummagene, which extracts columns of genes from supplementary tables. Genes are given as human symbols even where the study used another organism, and not in the table's order.

Column: 41598_2023_46633_MOESM1_ESM.docx-0-P-SVM
Caption: by random forest algorithm. Genes selected by each algorithm are listed in supplementary table **1**  Supplementary Table 1
Genes (16): CASP1, COL12A1, CXCL14, EFEMP1, ELAPOR1, FBLN1, FOXF1, GUCY1A2, ISM1, MB, MMP1, MUC4, REEP6, SLC2A14, SLC2A3, VGLL3

Column: 41598_2023_46633_MOESM1_ESM.docx-0-P-SVM_1
Caption: by random forest algorithm. Genes selected by each algorithm are listed in supplementary table **1**  Supplementary Table 1
Genes (16): CEL, CXCR4, EPHA3, FOXC1, INHBE, MAB21L2, MAP2, MICU3, MMP3, PDE4D, PRELP, PZP, TMEM158, TNFSF11, WNT11, WNT5A

Column: 41598_2023_46633_MOESM1_ESM.docx-0-LASSO
Caption: by random forest algorithm. Genes selected by each algorithm are listed in supplementary table **1**  Supplementary Table 1
Genes (20): CDH2, CXCR4, EPHA3, FABP1, FCN3, FOXC1, GPX3, MAB21L2, MAP2, MMP3, NKX2-3, PDE4D, PTGIS, RBP1, SMAD9, STEAP4, TMEM158, TNFSF11, WNT11, WNT5A

Column: 41598_2023_46633_MOESM1_ESM.docx-0-SCAD
Caption: by random forest algorithm. Genes selected by each algorithm are listed in supplementary table **1**  Supplementary Table 1
Genes (6): EPHA3, FABP1, GPX3, NKX2-3, PTGIS, TMEM158

Column: 41598_2023_46633_MOESM1_ESM.docx-0-RF
Caption: by random forest algorithm. Genes selected by each algorithm are listed in supplementary table **1**  Supplementary Table 1
Genes (20): ALB, AQP9, BEST2, FGB, FOXC1, FXYD1, GC, GPX3, IGFBP1, ITIH4, LCN2, ORM1, ORM2, P2RX7, PRELP, SERPINC1, THRSP, WNT11, WNT5A, ZC3H12C

Column: 41598_2023_46633_MOESM1_ESM.docx-0-RF_1
Caption: by random forest algorithm. Genes selected by each algorithm are listed in supplementary table **1**  Supplementary Table 1
Genes (22): APOE, ASPN, COLEC11, CPB2, DEPP1, F5, FCGR2B, FGA, FGG, FMO3, GUCY1A2, HABP2, HMCN1, MGP, PROM1, PTGER4, SELENBP1, SFTA2, SLITRK6, TFPI, THBS2, TRPA1

Column: 41598_2023_Article_46633.nxml--Gene_name
Caption: The primer sequence of four evaluated genes in this study is presented in Table **3**  The sequence of the primers and characteristics of studied genesMMP3TNFSF11WNT11WNT5AGAPDH
Genes (5): GAPDH, MMP3, TNFSF11, WNT11, WNT5A
